Source: Rummagene, which extracts columns of genes from supplementary tables. Genes are given as human symbols even where the study used another organism, and not in the table's order.

Genes (7): CXCL1, IL11, IL15, IL1B, IL6, IL7, VEGFA
Column: biomedicines-12-01890.nxml-Table_4-SASP_Molecule

Paper: PMC11351992
